Paper: PMC4467114
Source: Rummagene, which extracts columns of genes from supplementary tables. Genes are given as human symbols even where the study used another organism, and not in the table's order.

Column: oncotarget-06-4773-s002.xlsx-Sheet1-Gene_symbol
Caption: changes (≥1.5 fold, p ≤ 10−15) in the expression of 707 genes (Figure 3D, **Supplementary Table 1**)
Genes (672): SCN1B SLC7A8 SMAD7 EGR1 TRIB1 ATP10A DAGLA MAP3K9 HMGN2 IGDCC4 MFAP5 CSAD NUSAP1 DIPK2A IGIP ZC3HAV1 BHLHE40 NID2 VAMP1 KBTBD8 FOSB KRT8 TTBK2 ACCS GPNMB SH3PXD2B MYOCD AMOTL2 BIRC5 LDAF1 BPI KIF1A RFC5 TICAM1 REEP4 CENPW HNRNPU CREB5 RNF24 DGCR8 CENPM SHANK1 SETBP1 IL33R GINS1 TNC ZWILCH NEXN SYNE3 CDC7 ICMT ZKSCAN1 SPIN1 NOL4L ITGAX DIAPH3 ULBP1 NUF2 ADGRG1 PLPPR4 CCN1 TIE1 KIF14 CHTF18 MCM10 SOX4 RFC3 ZSCAN9 DUSP8 PSRC1 CITED2 JDP2 ERRFI1 EGR2 ITGA10 ADPGK DNAJC12 ASF1B ACAA1 ITGA3 TRIM52 DIS3L ASPM HMGA1 CECR2 SPRY2 MCM4 ITGB3 SKA2 HEY1 PROX1 GDF15 HSPA6 DPEP1 CLK4 ITGA8 DTYMK HIVEP3 SCUBE3 DIP2A KIF11 KIF15 ETV3 RGS9 TMEM237 AARS1 DNHD1 KLF4 MIMS2 LDHA ECHS1 VCAM1 CELSR1 CPEB4 MYL6 MTFP1 PAQR4 DYRK3 PRKG1 ZNF33B ARK2C ST6GAL1 HCLS1 SPRY4 CD68 CLMN FEN1 PTGS2 SCN4A CIRBP KLF15 EXO1 CCDC18 GINS4 A2M PLEKHH3 SESN1 ALOXE3 FOXF2 CXCL2 ID1 DCSTAMP HIPK2 CCNE1 NCAM1 AURKA GREB1 ABTB2 MMP1 ID3 FOXK1 LAMA1 GFPT1 NASP IFI6 SPACA6 NUP43 HRAS RUNX2 CCN2 EIF4EBP1 NOS1 COX20 NR4A2 ZNF234 PKMYT1 MACF1 ZNF580 PHF19 MTSS2 TPX2 GNG11 LIF CCNE2 PTPRJ AKNA LANCL2 TEX11 UNC5B TRIM13 NGFR NOL12 NGEF IP6K2 FANCD2 SEMA5A MIDEAS HSPA5 SACK1G KIAA0513 CDCA8 BLTP3A PGP SLC22A23 SOCS7 PLEK ZPR1 GMNN CCND2 POLE ID2 ZHX2 TENM4 KLF10 PTPN22 NINJ1 PDE2A ST3GAL1 PKD1L2 ATF3 DDX20 GEN1 SELE ARFGEF3 OLR1 COL6A3 MTSS1 DYSF CDC20 IL11 NR1D1 RNF19B CRACD GTSE1 THRB ATF4 OXCT1 CENPE BGN RFC2 TOB1 RRAD FLYWCH1 HAUS8 SEL1L3 DDIT3 SIPA1L3 FKBP3 IQCC CSRNP1 GJA5 VASN AHNAK2 AGAP1 CDR2 DUSP16 RND1 MROH1 PRC1 COL15A1 HBEGF EID2 AVL9 BCAR3 RASSF5 KDM7A CLSPN GOLGA8A WDR73 MYBL1 MAP1B CYTH4 ZXDB TSC22D3 BRD4 NRP1 SDK2 SLC9A7 FBXL6 TOP2A TTC28 LIPG NR4A1 ARHGAP11A KIAA1671 PTTG1 CD22 SMC4 TENT5C ATP1A2 SGSM1 MMP13 CEP55 DEPDC1 DUSP2 MKNK2 WDR76 SHCBP1 PPP1R18 RNF152 NOVA2 SYT1 RASD1 COMMD4 MXD1 SCN9A MRPL23 HJURP LGALS12 RBM3 DNAJB1 PCDH9 ITPR1 KIZ FLCN PIK3R3 WARS1 PDZD2 H2AJ ZFHX3 TNF HIVEP2 ITPRIP GDNF LSM3 DOCK9 ZNF700 E2F1 MAD2L1 EHD3 HUNK STC1 CACNA1H RAPGEF3 KIF21B C1orf216 ZNF462 CHAF1A ANXA3 ARHGEF2 VMA12 FBXO22 SERTAD1 IL24 TCF19 SPP1 PPP1R15A KIF23 C3 NCAPG HOXB9 KRT81 RPS6KA2 MAPT HOPX PCNA SAA2 KIF4A ARC CLK1 NALCN ORC1 SIK1 RUFY3 GEM IL1A STIL AGO2 TTC14 PHF8 PI3 CREBZF EGFR CCNB2 ZWINT NRP2 SLCO4A1 SERINC5 TROAP SRPRA DDR2 IFFO2 RNF169 KIF2C ZNF594 ZFP36 HERPUD1 SOWAHC DSN1 HMMR NAA38 FYB1 FRMD5 BAG3 ANO6 H1-2 FASN DNMT3B DDB2 FAABTP DLGAP5 MFHAS1 NIBAN1 SLC39A10 CALB2 INHBA NAA40 DUSP5 ALDOC IFRD1 CLIP2 UHRF1 EML2 C5AR1 MMP7 WNT7B CIP2A UNC13A MCL1 PER1 KLF11 KIF20B PPARGC1B CCNL2 LSM5 KLHDC7B TRIP13 SYNGAP1 NPPB PMAIP1 RGS2 PLCE1 CCDC51 ITPKB RYR2 ITK ARHGAP6 SEMA3B BLM ATAD3B DHFR MAFB HEXIM1 CAMK1D PLK1 CX3CL1 MYC NEURL1B C5orf34 LRRC8E ELAPOR1 RHOB HMGB2 IL31RA SHISAL1 EPB41 ENPP2 RRM2 RACGAP1 TMSB15A NFKBIZ TPCN2 AURKB LYST APOBEC3B TSPYL2 ADAMTS1 HSPA1B TNIK ESPL1 DUSP1 KPNA2 ZNF780B NOTCH1 ICAM1 NHSL2 RNF213 CNOT12 OSCAR MIS18A GOLGA3 ZNF496 SEL1L EID2B FAM43A PCDHGC3 ESRP1 CHAF1B ADRB2 RCAN1 ERCC6L CCNL1 HMBOX1 PLXNA2 JUN SESN2 PARPBP IER2 ELP6 DUSP4 KLF6 TMCC3 TNXB RGS16 CENPU SLC22A15 MFSD8 NCAPG2 GATD1 ERN1 CDCA3 NRN1 WDR62 VRK1 SLC6A9 LPCAT4 PIMREG RUNX1 JUNB TRIB3 ATN1 KNL1 SMC2 CENPK ATAD2 KLHL15 CCNB1 DLGAP1 KIF20A TANC2 BMP2 PPP1R3B CENPT BUB1 GSDME RRP12 GOLGA8B NPC1 LRP1 MYCL EGR3 MYO18B PPP1R15B ANLN STMN1 CUL7 TK1 CSE1L PCDH1 IRS2 OTUD1 TAF1D TRAF1 GATA2 BUB1B DLX2 FSD1 SLC25A25 PRDM16 MYBL2 FOXM1 CAVIN3 PAEP P2RX7 CENPF DSCC1 PCLAF DYNC2I2 PODXL BRIP1 SLC1A4 ANAPC15 ORC6 CCDC184 DNAJB9 KDM6B TYMS FNDC10 TTK CHMP1B FOXC1 PPARA EFNB1 KLF2 MYO5B ALPK1 JMY NDUFAF8 LUC7L3 CDCA7 FOS PHGDH SBSN NCAPH JRK ID4 UNC5C SPX CTH HMGB3 ZBTB10 NHSL1 NUPR1 SPDL1 SAPCD2 CDKN1C SERPINA5 NDC80 ZBED11 DUSP10 LBR XPOT CCN4 NEK2 KNSTRN MOCOS CDK1 RRM1 BCL9L MAFF TSPYL4 HIVEP1 PTN H2AZ2 MED12L ASNS PAMR1 HK2 ZNF302 NOTCH2 LZTS3 HMCN1 CDC6 SAA1 UBE2T SLC1A5 DNAJC17 KIF22 CDKN3 RND3 ARHGEF39 LATS1 PLA1A MAT1A SGK1 DGKD PIF1 IRAK2 HES1 PBK ANGPTL2 PIP4K2A CDC45 LOX CPA4 IER5 TMTC2 TUBGCP5 BCL7C C1S C11orf96 FRAS1 NSG2 PEX6 TRPV6 NOMO2 PILRB ATP6V0D2 CHST11 ACP5 SLPI CCNA2 CHAC1 ZNF780A ENOSF1 UBE2C SNAI1 FN1 TAF4B LAMA5 AUTS2 TET2
